Source: Rummagene, which extracts columns of genes from supplementary tables. Genes are given as human symbols even where the study used another organism, and not in the table's order.

Genes (5): KDM4A, KDM4B, KDM4C, KDM4D, KDM4E
Column: 42003_2024_7183_MOESM3_ESM.xlsx-Supplementary_Figure_2b-Unnamed_0

Paper: PMC11603075
